Paper: PMC10987683
Gene lists read by software from the paper's tables and supplementary files (Rummagene). Names were converted to human gene symbols, whatever the organism studied; row order is not kept.

Column: 41392_2024_1780_MOESM1_ESM.xlsx-Sheet1-Therapeutic_Gene
Genes (62): SGCB ARSA BDNF GLA NGF ABCA4 DMD DDC CYP4V2 GBA1 F8 G6PC1 MT-ND4 CLN5 CNGA3 CYP21A2 CYP46A1 RPE65 NRTN MMUT IDS TPP1 GDNF LDLR LPL MTM1 AP4M1 NR2E3 SGSH MERTK SGCG LCA5 GALC CNGB3 ARSB RPGR PAH NAGLU FXN ATP7B CHM ABCD1 NTF3 PDE6B SCN1A NDP TERT GLB1 GAA RS1 HTT IDUA PDE6A OTC SGCA UGT1A1 FST GAD1 MT-ND1 B4GALNT2 MYBPC3 ASPA
